Paper: PMC6484476
Gene lists read by software from the paper's tables and supplementary files (Rummagene). Names were converted to human gene symbols, whatever the organism studied; row order is not kept.

Column: zjom-11-1586423.nxml--Target
Caption: 50 ng cDNA in a qPCR equipment (StepOnePlus®; Applied Biosystems, Singapore), using specific primers (**Table 1**)  Primers used in qPCR assaysIL-1βIL-4IL-6IL-10TNF-αTLR2TLR418S
Genes (5): IL10, IL4, IL6, TLR2, TLR4
